Paper: PMC4264576
Source: Rummagene, which extracts columns of genes from supplementary tables. Genes are given as human symbols even where the study used another organism, and not in the table's order.

Column: v1.xml-Table_1-Unnamed_0
Genes (5): ICOS, CCR7, CCR6, CXCR5, CXCR3
